Paper: PMC7335666
Gene lists read by software from the paper's tables and supplementary files (Rummagene). Names were converted to human gene symbols, whatever the organism studied; row order is not kept.

Column: oncotarget-11-2571.nxml--Gene
Caption: we compared gene expression results for our 79 genes to these microarray data (Supplementary **Table 3**)  Function of genes upregulated in dNK and TiNK cellsVEGFAVEGFBANG2IL6IL8CCL3CXCL1CCR7CD146
Genes (8): IL6, CXCL8, CCL3, CXCL1, CCR7, VEGFB, MCAM, VEGFA

Column: oncotarget-11-2571-s002.docx-0-Gene
Genes (66): PROM1, IL10, VEGFA, IL4, MCAM, IFNA1, CSF1R, IL10RA, CCL19, CXCL3, FLT4, CCR7, IL6R, TEK, FLT1, CXCL1, IL6, CCR10, VEGFC, VEGFD, PROX1, RELA, CXCR3, CD34, PDPN, CDX2, PAX4, LYVE1, BCL6, IL1R1, PECAM1, DLL4, NOTCH1, CXCR1, PAX6, CSF1, IL3, CCL3, HOXA9, IL7R, SIX1, NR2F2, CCL1, IL15, CCL20, CCR1, CCR3, IL7, MAF, TLR4, TEAD2, IL1A, TAL1, BCL2, CXCL8, NRP2, NRP1, IL3RA, IL5, ITGA9, HOXA4, CD14, VEGFB, CD33, IL33, KDR

Column: oncotarget-11-2571-s003.docx-0-Gene
Genes (65): TEAD2, FLT4, CD33, IL5, PROM1, FLT1, NRP1, CXCL8, NOTCH1, VEGFC, KDR, CSF1, CXCR3, CCR7, CCL3, CCL1, IL3, IL1A, SIX1, TAL1, CDX2, PAX6, IL6, CD14, CD34, IL33, IL15, MAF, IL10RA, MCAM, BCL2, IFNA1, PECAM1, IL3RA, PAX4, TEK, IL4, CXCR1, HOXA9, IL7, IL1R1, IL6R, CCR3, ITGA9, IL7R, CCL19, TLR4, CCL20, CSF1R, CXCL3, CCR10, BCL6, VEGFB, HOXA4, VEGFA, LYVE1, NRP2, CXCL1, DLL4, VEGFD, PROX1, CCR1, PDPN, IL10, NR2F2
